Paper: PMC12580959 (part 1 of 2)
Source: Rummagene, which extracts columns of genes from supplementary tables. Genes are given as human symbols even where the study used another organism, and not in the table's order.

Column: ab-25-0108.nxml-Table_3-Gene_symbol
Genes (8): CSF1R, DLGAP5, IRF7, ITGB2, KIF23, LGALS3, SMC2, SOCS3

Column: ab-25-0108-Supplementary-2.xlsx-Sheet1-Unnamed_4
Genes (2242): A1CF, A2M, AAAS, AACS, AADACL4, AATF, ABCA7, ABCA8, ABCB11, ABCC10, ABCD2, ABCG4, ABCG5, ABHD3, ABHD5, ABI3, ABLIM1, ABLIM3, ABTB2, ACACA, ACAP2, ACAP3, ACAT2, ACBD5, ACBD7, ACE, ACE2, ACER1, ACHE, ACMSD, ACOD1, ACP2, ACSL3, ACSL4, ACSL6, ACSM3, ACSM5, ACTA1, ACTC1, ACTL6A, ACVR2B, ADAM28, ADAMTS18, ADAMTS20, ADAMTS3, ADAMTS5, ADAMTS6, ADAMTS9, ADAMTSL1, ADCY8, ADGRB2, ADGRG1, ADIPOQ, ADIPOR2, ADK, ADRA2C, AFAP1, AFF1, AFF4, AFMID, AFP, AGAP3, AGBL4, AGMO, AGPAT5, AGR3, AGTR2, AHI1, AIFM2, AKAP7, AKR1B1, AKR1D1, ALCAM, ALDH1A3, ALDH1L2, ALDH5A1, ALG10, ALG11, ALKAL2, ALOX5, ALOX5AP, ALPI, ALYREF, AMD1, AMH, AMHR2, AMN, AMY2A, ANG, ANGPT2, ANGPTL1, ANGPTL3, ANGPTL5, ANK2, ANK3, ANKFY1, ANKRD22, ANKRD60, ANKRD9, ANKS1B, ANLN, ANO3, ANO5, ANO6, ANO9, ANP32B, ANPEP, ANTKMT, ANXA10, ANXA6, AOC3, AP3B2, AP3M2, APAF1, APBA2, APCDD1L, APLN, APOA2, APOA4, APOA5, APOB, AQP11, AQP12A, AR, ARFGEF2, ARHGAP11A, ARHGAP19, ARHGAP24, ARHGAP32, ARHGAP45, ARHGDIB, ARHGEF1, ARHGEF10, ARHGEF18, ARHGEF19, ARHGEF3, ARHGEF38, ARHGEF39, ARL10, ARL13B, ARL16, ARL3, ARL4C, ARNT2, ARRDC1, ARSB, ARSJ, ARSL, ARVCF, ASAP1, ASAP3, ASB12, ASB4, ASIC1, ASPA, ASPM, ATAD3A, ATF3, ATG4A, ATG9A, ATIC, ATL1, ATOSB, ATP10A, ATP10B, ATP11A, ATP12A, ATP13A3, ATP1B3, ATP2A3, ATP6V0C, ATP8A2, ATP8B1, ATP9B, ATRN, AURKA, AZI2, B2M, B3GALT6, B3GNT2, B3GNT5, B3GNT7, B4GALT5, BACH1, BAIAP2L2, BARD1, BASP1, BATF3, BBS4, BCKDHB, BCL2, BCL2A1, BCL2L14, BCL9L, BCO1, BEND2, BEND6, BEND7, BHLHE22, BHLHE40, BHMT, BICC1, BIRC2, BIRC5, BIRC7, BLM, BLTP1, BLVRA, BMAL2, BMP10, BMP4, BMP5, BMS1, BNC1, BOLL, BORA, BPHL, BRCA1, BRCA2, BRIP1, BROX, BST1, BSX, BTF3L4, BTG2, BTK, BTLA, BUB1, BUB1B, BYSL, C12orf75, C1QA, C1QB, C1QBP, C1QC, C1QL1, C1QTNF2, C1QTNF8, C1QTNF9, C3AR1, C7, C8G, CA10, CA13, CA2, CA4, CA7, CA9, CACNA1C, CACNA1H, CACNB2, CACUL1, CAD, CADM3, CADPS, CALB1, CALCA, CAMK1G, CAMK4, CAMKK2, CAPN8, CAPN9, CARMIL1, CASP7, CASQ2, CASTOR1, CASTOR2, CAV1, CAV2, CBLN4, CBR4, CBX1, CBX7, CBY1, CCDC137, CCDC14, CCDC148, CCDC15, CCDC181, CCDC186, CCDC42, CCDC66, CCDC77, CCDC88A, CCK, CCL1, CCL20, CCL4, CCNA2, CCNB2, CCNB3, CCND1, CCNE2, CCNG2, CCNY, CCR4, CCR6, CCT3, CCT6A, CCT8, CD101, CD180, CD226, CD244, CD247, CD274, CD34, CD36, CD3D, CD3E, CD44, CD5, CD7, CD72, CD74, CD79B, CD83, CDA, CDC14A, CDC20, CDC42BPB, CDC45, CDCA3, CDCA7, CDCA7L, CDH2, CDH20, CDHR2, CDHR5, CDK1, CDKL1, CDKN1A, CDKN2A, CDO1, CDON, CDT1, CEL, CEMIP, CENPC, CENPF, CENPH, CENPI, CENPM, CENPN, CENPP, CENPQ, CENPT, CENPU, CENPW, CEP162, CEP170, CEP192, CEP20, CEP290, CEP57, CEP78, CEP95, CER1, CERS6, CERT1, CETN1, CFAP210, CFAP36, CFAP45, CFAP65, CFAP69, CFC1B, CFD, CFI, CH25H, CHAC1, CHAF1B, CHCHD1, CHD2, CHD5, CHD6, CHEK1, CHN1, CHODL, CHP1, CHRM2, CHRM5, CHRNA3, CHRNA7, CHSY1, CHTF8, CIDEC, CIP2A, CIRBP, CIT, CITED4, CKAP2, CKAP4, CKMT1A, CKS2, CLDN1, CLDN10, CLDN2, CLIC5, CLIP1, CLPS, CLRN3, CLSPN, CLSTN2, CLTRN, CLVS1, CMBL, CMIP, CMPK2, CMTM3, CMTR1, CNR1, CNTN4, CNTNAP5, COBL, COL11A1, COL12A1, COL13A1, COL14A1, COL15A1, COL16A1, COL17A1, COL19A1, COL1A2, COL23A1, COL24A1, COL27A1, COL2A1, COL4A3, COL4A5, COL4A6, COL5A1, COL5A2, COL6A1, COL6A2, COL6A3, COL8A1, COL9A1, COLEC12, COMP, COPS5, CORO2A, COX18, CPA1, CPAMD8, CPB1, CPEB4, CPED1, CPM, CPNE2, CPNE4, CPNE8, CR1L, CR2, CRABP1, CRACD, CRAT, CRB1, CRB2, CREM, CRMP1, CRNKL1, CROCC, CRYAB, CRYBA4, CSE1L, CSF1R, CSNK2B, CSRP2, CST7, CSTA, CSTF2, CTNNA1, CTNNA2, CTNNBL1, CTPS1, CTRC, CTRL, CTSB, CTSE, CTSS, CUEDC1, CUTA, CUZD1, CXCL12, CYB5R5, CYLD, CYP11A1, CYP1A1, CYP21A2, CYP2C8, CYP2D6, CYP2J2, CYP2R1, CYP3A4, CYP3A7, CYP46A1, CYP4V2, CYSRT1, CYTH4, CYTIP, CYYR1, DAB2, DACH2, DACT1, DACT2, DAPK1, DAPK2, DARS2, DBN1, DCBLD2, DCDC2, DCLK3, DCTD, DCTN5, DCUN1D4, DCX, DDAH1, DDC, DDHD2, DDX10, DDX11, DDX24, DDX50, DDX55, DDX60, DEDD, DEF6, DENND11, DENND2A, DENND4C, DENND5B, DEPDC1, DEPDC1B, DESI1, DESI2, DGAT2, DGKK, DGUOK, DHCR24, DHCR7, DHDDS, DHRS9, DHX37, DHX58, DIMT1, DIPK1B, DIRAS2, DISP2, DISP3, DKC1, DKK1, DLC1, DLG3, DLGAP5, DLX5, DMAP1, DMRT1, DNA2, DNAH1, DNAH12, DNAH9, DNAI4, DNAI7, DNAJB9, DNAJC16, DNAJC30, DNAL4, DNALI1, DNASE1, DNASE1L3, DNER, DNM1L, DNM3, DOC2B, DOCK10, DOCK11, DOCK2, DOCK5, DOCK8, DOCK9, DOK4, DOK5, DOK6, DPH7, DPM1, DPP4, DPP6, DPY19L4, DPYSL3, DPYSL4, DRC10, DRC5, DRC7, DRD3, DSCAM, DSCC1, DSG2, DST, DTNA, DTX3L, DUOX2, DUSP7, DUSP8, DUT, DYNC2I2, DYRK2, E2F7, E2F8, EAF2, EARS2, EBF3, EBNA1BP2, ECEL1, ECT2, EDEM3, EDIL3, EDN1, EDNRA, EDNRB, EFCAB5, EFNA2, EFTUD2, EGFL6, EGLN3, EHHADH, EIF2AK2, EIF3B, ELAVL2, ELAVL4, ELF3, ELK4, ELMOD1, ELN, ELOVL2, ELP2, EMILIN2, EML1, ENKUR, ENO3, ENOX1, ENPP1, ENPP3, ENPP4, ENTPD1, ENTPD7, ENTPD8, EPB41L1, EPB41L3, EPHA6, EPHX1, EPS8L2, EPSTI1, ERAP1, ERC1, ERO1A, ERP27, ERRFI1, ESCO2, ESPN, ETAA1, ETNK1, ETNK2, ETV1, ETV6, EVC, EVI2B, EXO1, EXOC3L4, EXOSC2, EXTL2, EYS, EZR, F5, FA2H, FAAP24, FABP2, FABP6, FAM107A, FAM110B, FAM114A2, FAM135A, FAM13A, FAM151B, FAM161B, FAM171A1, FAM171B, FAM174C, FAM184A, FAM234A, FAM3C, FAM43A, FANCC, FAR1, FAR2, FARS2, FARSB, FAS, FAXDC2, FBLN2, FBLN7, FBN2, FBN3, FBXL3, FBXO25, FBXO6, FCER1G, FCF1, FCGBP, FCHSD2, FDFT1, FDPS, FEN1, FERD3L, FERMT1, FERMT2, FGD3, FGF12, FGF13, FGF18, FGFR1, FGFRL1, FGG, FGGY, FGL2, FHL2, FIBIN, FIGN, FILIP1, FILIP1L, FKBP5, FKBP7, FKBP9, FLNC, FLOT2, FLRT2, FLRT3, FLT4, FLVCR1, FMOD, FNDC3A, FOSL2, FOXA2, FOXG1, FRAS1, FREM1, FRK, FRMD1, FRMD3, FRMD7, FRMPD2, FSBP, FTSJ3, FUBP1, FUT7, FUT8, FZD3, FZD4, FZD8, G3BP1, GAB2, GABRA3, GABRB2, GABRR2, GAD2, GAL3ST2, GALNT12, GALNT13, GALNT15, GALNT18, GAMT, GANC, GAR1, GARNL3, GART, GAS2, GAS2L3, GATA4, GATA5, GATM, GBF1, GC, GCAT, GCG, GCH1, GDA, GDF10, GDPD1, GDPD4, GEM, GET4, GFPT1, GFRA3, GGT1, GGT7, GHR, GIMAP5, GINS1, GINS3, GK, GLA, GLB1L2, GLI3, GLMN, GLRX, GLUL, GMIP, GMNN, GNA13, GNE, GNG12, GNG2, GNG4, GNLY, GNS, GOLGA1, GOLM1, GOLT1A, GORAB, GOT2, GPC1, GPD1, GPER1, GPM6B, GPR12, GPR137B, GPR157, GPR161, GPR174, GPR20, GPR34, GPR39, GPR55, GPRC5A, GPSM1, GPT2, GPX2, GPX7, GPX8, GRAMD2B, GRAP, GREB1, GRHL1, GRIA2, GRID1, GRIN1, GRIN3A, GRM3, GRSF1, GSDME, GSTA3, GSTZ1, GTF2H4, GTPBP3, GTSE1, GUCD1, GUCY1A1, GUCY1A2, GXYLT2, GZMA, GZMK, H1-8, H6PD, HAAO, HACE1, HAGH, HAGHL, HAND1, HAND2, HAPLN1, HASPIN, HAUS1, HAUS3, HAUS6, HAUS8, HAVCR1, HCLS1, HEATR1, HEATR5B, HEBP1, HECTD4, HEG1, HELLS, HELQ, HELZ2, HENMT1, HEPACAM2, HEPH, HES6, HHLA2, HIC2, HIPK2, HIPK3, HJURP, HLA-DMA, HLA-DRA, HLCS, HMCN1, HMG20A, HMGB2, HMGB3, HMGCLL1, HMGCR, HMGCS1, HMMR, HNMT, HNRNPM, HOGA1, HOMER3, HORMAD1, HOXA2, HOXA3, HOXA5, HOXA6, HOXA7, HOXB3, HOXB4, HOXB9, HPS1, HPSE2, HPX, HRH3, HS3ST1, HSD17B7, HSP90AB1, HSPA12A, HSPB8, HTATIP2, HTR1E, HTR2C, HTR4, HTRA3, HYOU1, ICOSLG, IDI1, IFI27L2, IFI30, IFI35, IFI6, IFIH1, IFIT5, IFT122, IFT140, IFT57, IFT74, IFT81, IGF2, IGF2BP3, IGFBP2, IGLL1, IGSF1, IGSF10, IGSF5, IKBKE, IKZF1, IKZF3, IL10RA, IL12RB2, IL13RA1, IL15, IL16, IL17RA, IL17REL, IL1B, IL2, IL21R, IL22RA2, IL2RA, IL2RG, IL31RA, IL33R, IL4I1, IMPA2, IMPDH2, INCENP, INF2, INPP5D, INS, INSIG1, INTU, IPO9, IRF1, IRF2, IRF4, IRF7, IRX4, ISOC1, ITGA11, ITGA6, ITGB2, ITGB4, ITPA, ITPK1, ITPR1, IYD, JAK1, JARID2, JAZF1, JCAD, JCHAIN, JMJD4, JMJD7, JMY, KANK3, KANK4, KAT2B, KCNC1, KCND2, KCNE2, KCNE3, KCNE4, KCNF1, KCNG4, KCNIP4, KCNJ15, KCNJ16, KCNJ8, KCNK17, KCNK2, KCNK5, KCNK9, KCNQ3, KCNT2, KCTD15, KCTD18, KCTD20, KCTD3, KDF1, KHDRBS2, KHDRBS3, KIAA0319L, KIAA1958, KIF11, KIF14, KIF15, KIF18A, KIF20A, KIF23, KIF24, KIF2C, KIF4A, KL, KLF11, KLF5, KLHDC8B, KLHL4, KNOP1, KNSTRN, KNTC1, KPNA2, KPNB1, KRT19, KSR1, KY, L3MBTL1, LAMA2, LAMA5, LAMB1, LAMC2, LAMP5, LANCL2, LAP3, LAPTM5, LAT2, LCP1, LCP2, LCT, LDB2, LDLR, LEAP2, LECT2, LEO1, LGALS1, LGALS3, LGALS8, LGMN, LGR6, LHFPL2, LHFPL5, LHFPL6, LIFR, LIG3, LIMA1, LIMD1, LINGO1, LIPA, LIPI, LITAF, LMBRD1, LMNB1, LMNB2, LMO1, LMO2, LMO3, LMO7, LMX1B, LONRF1, LOXL1, LPAR2, LPAR6, LRATD2, LRBA, LRCH2, LRIG3, LRIT3, LRP11, LRP12, LRP1B, LRRC17, LRRC20, LRRC40, LRRC58, LRRC8B, LRRCC1, LRRK1, LRRK2, LRRTM3, LSG1, LSM3, LSM7, LSS, LTA4H, LY6E, LY75, LY86, LY96, LYAR, LYG2, LYN, LYRM7, LZTR1, MAB21L2, MACROH2A2, MAD2L1, MAFB, MAGI3, MAMDC2, MAN1A1, MAN2A1, MAP1A, MAP1B, MAP1LC3A, MAP3K13, MAP3K15, MAP3K20, MAP3K7CL, MAP3K8, MAP6, MAP7D1, MAP7D2, MAPK10, MAPK12, MAPK8IP1, MAPK8IP3, MARCKSL1, MARCO, MAS1, MAST3, MASTL, MAT1A, MATK, MATN3, MBD3, MCF2L, MCF2L2, MCL1, MCM10, MCM2, MCM5, MCM6, MCM9, MCPH1, MCTP2, MCU, MDGA1, MDK, ME3, MED12L, MED19, MEGF11, MEIS1, MEP1B, MESD, MEST, MFAP2, MFSD11, MGARP, MGAT3, MIA3, MICALL2, MID1IP1, MID2, MIEF1, MIER2, MIPOL1, MIS12, MIS18BP1, MISP, MITF, MKI67, MKKS, MKNK2, MKX, MLLT11, MMP1, MMP10, MMP13, MMP17, MMP24, MMP27, MMP9, MMRN1, MND1, MOB3C, MOV10, MPG, MPHOSPH10, MPO, MPPED2, MPRIP, MPZL2, MSANTD1, MSH2, MSMO1, MST1, MSTO1, MTBP, MTHFD1, MTHFD2, MTHFR, MTMR12, MTOR, MTTP, MTURN, MUC2, MUCL3, MVB12B, MX1, MXI1, MXRA5, MYBBP1A, MYBL2, MYBPC1, MYC, MYCN, MYL4, MYLK, MYO15B, MYO16, MYO1F, MYO1G, MYO1H, MYO3B, MYO7B, MYO9B, MYOCD, MYOM2, MYORG, MYOZ3, MYPN, MZT1, NAA38, NAA60, NAAA, NADK, NAE1, NAF1, NALCN, NAMPT, NANP, NAP1L4, NAPEPLD, NARF, NARS2, NASP, NAT10, NAV2, NAV3, NBEAL1, NCAM1, NCAPD2, NCAPD3, NCF1, NCLN, NDC1, NDNF, NDRG4, NDST3, NEBL, NEDD4L, NEFM, NEK1, NEK2, NEK4, NETO1, NEUROD1, NEXN, NFASC, NFAT5, NFATC2, NFE2L1, NFIA, NFIC, NFKBIE, NFKBIZ, NHSL1, NID1, NID2, NIF3L1, NINJ2, NIP7, NIPSNAP1, NKX6-1, NLE1, NLGN1, NLGN3, NLGN4X, NLN, NLRC3, NMI, NMNAT3, NMU, NOB1, NOC2L, NOC4L, NOL10, NOL8, NONO, NOP2, NOP56, NOP58, NOTCH2, NOX1, NOX3, NOXA1, NOXO1, NPC2, NPHP4, NPL, NPM3, NPR3, NPTN, NPTX2, NPY5R, NR0B1, NR1H3, NR1H4, NRBP1, NREP, NRP1, NRSN1, NSDHL, NSG1, NT5C2, NT5DC1, NT5DC2, NT5DC3, NTMT2, NTN3, NTNG1, NTPCR, NUCLEOLIN, NUDT16L1, NUDT6, NUDT9, NUF2, NUFIP1, NUP37, NUP43, NUP58, NUP62, NUSAP1, NWD2, NXNL2, OASL, OBI1, OBSCN, OGN, OIP5, OLA1, OLFM1, OLFM4, OLFML2A, OLFML2B, OPN1LW, OPRM1, ORC1, ORMDL1, OSBPL1A, OTC, OTOP3, P2RX4, P2RX7, PAICS, PAK1, PALD1, PALS1, PANK3, PANX2, PAPPA, PAPSS2, PAQR5, PARD6G, PARP1, PARP12, PARP14, PARP4, PARP6, PARP9, PARS2, PARVG, PASK, PATJ, PAX6, PBK, PBRM1, PC, PCBP2, PCDH10, PCDH17, PCDH9, PCK1, PCMTD1, PCNA, PCNT, PCSK5, PCTP, PCYOX1, PDCD1LG2, PDCD6, PDE1A, PDE9A, PDGFC, PDGFRL, PDLIM3, PDZK1IP1, PEBP1, PEDS1, PENK, PEPD, PER2, PER3, PES1, PEX1, PEX11G, PEX5L, PFKFB3, PFKP, PFN3, PGAP4, PGM5, PGP, PHEX, PHF11, PHF20L1, PHGDH, PHLDB1, PHLPP1, PHLPP2, PHOX2A, PHYH, PHYHD1, PIEZO2, PIGA, PIGR, PIK3CG, PIK3R5, PIM3, PINLYP, PIP5K1B, PISD, PKD2, PKIA, PLA2G15, PLA2G1B, PLA2G4F, PLA2G7, PLAAT1, PLAC8L1, PLAT, PLAU, PLB1, PLCB2, PLCG1, PLCG2, PLCL1, PLCL2, PLEKHA1, PLEKHA7, PLEKHG5, PLEKHH1, PLIN2, PLIN3, PLIN5, PLK1, PLK2, PLK4, PLS1, PLXNA1, PLXNA4, PLXNB1, PLXNB2, PLXNC1, PMEL, PMP22, PNLDC1, PNLIP, PNPLA2, POC1A, PODN, POF1B, POGLUT2, POGLUT3, POLDIP2, POLE3, POLG, POLH, POLN, POLR1C, POLR1F, POLR2E, POLR3B, POP1, POP5, POSTN, POU4F3, POU6F2, PPARA, PPARG, PPAT, PPDPF, PPEF2, PPFIA2, PPIL6, PPL, PPM1A, PPP1R12A, PPP1R14C, PPP1R16B, PPP1R1C, PPP2R1B, PPP2R3A, PPT1, PRAP1, PRC1, PRDM11, PRDM5, PRDX4, PRELID3A, PRICKLE2, PRKAR1B, PRKCA, PRKG2, PRNP, PROC, PROKR2, PROP1, PROSER2, PRPH2, PRR13, PRR15, PRRC2B, PRRX1, PRRX2, PSAP, PSMC3IP, PSME3, PSPC1, PTAFR, PTBP3, PTCHD3, PTER, PTGDS, PTGER2, PTGER3, PTGER4, PTGR1, PTGS1, PTGS2, PTK7, PTN, PTPDC1, PTPN5, PTPN6, PTPN7, PTPRC, PTPRD, PTPRE, PTPRF, PTPRJ, PTPRR, PTPRS, PTTG1, PUDP, PUS1, PWP1, PXDN, PXK, PYY, QTMAN, RAB11FIP5, RAB17, RAB22A, RAB26, RAB30, RAB32, RAB39A, RAB40C, RAB43, RAB8A, RAB9A, RABL2B, RAC2, RACGAP1, RAD51, RAD54B, RAD54L, RALGPS2, RAMP1, RAN, RANBP1, RARS1, RASD1, RASD2, RASGEF1C, RASSF2, RASSF5, RASSF9, RBBP7, RBBP8, RBL1, RBM19, RBM24, RBM38, RBMS1, RBP1, RBP7, RBPMS2, RCAN1, RCBTB2, RCN1, RDX, REEP6, REG4, REL, RELA, REPS2, RERGL, RET, RETREG1, RFC3, RFC4, RFC5, RFFL, RFX4, RGCC, RGL1, RGN, RGR, RGS1, RGS13, RGS18, RHCG, RHNO1, RHOBTB1, RHOJ, RILP, RIMBP2, RIMS1, RIOK3, RIOX2, RLN1, RMDN2, RNASEH2B, RNF103, RNF128, RNF138, RNF145, RNF150, RNF152, RNF169, RNF19A, RNF19B, RNF213, RNF216, ROBO2, ROGDI, ROR1, ROS1, RPA3, RPF2, RPL18A, RPL21, RPL27A, RPL4, RPP25, RPS12, RPS14, RPS27L, RRAGD, RRM1, RRM2, RRP9, RSAD2, RSL1D1, RSPO3, RUBCNL, RUFY3, RUNX1, RUNX1T1, RUVBL1, RWDD3, S100A11, S100A9, SACK1D, SACS, SAG, SALL3, SAMD11, SAMD12, SAMD8, SAMD9L, SAMSN1, SAP30BP, SARDH, SAT1, SBK2, SBNO2, SC5D, SCARB1, SCD5, SCG5, SCN2A, SCN3A, SCN5A, SCPEP1, SCRIB, SCTR, SCUBE3, SDAD1, SDCBP2, SDHAF4, SDK2, SDSL, SEBOX, SEC14L1, SEC24D, SEC61A2, SECISBP2, SECISBP2L, SEH1L, SELE, SELENOH, SELENOI, SELENOM, SELENOP, SEMA3D, SEMA4B, SEMA4D, SEMA4G, SEMA5B, SERBP1, SERINC2, SERPINB2, SERPINB5, SET, SEZ6L, SF3A3, SFR1, SFXN2, SGCG, SGO1, SGPL1, SGSM2, SH2D1B, SH3BGRL3, SH3BP1, SH3D19, SHCBP1, SHISA2, SHISA3, SHROOM3, SIGMAR1, SIKE1, SIRT6, SIX6, SKA3, SKI, SKIL, SLA, SLC10A2, SLC12A8, SLC13A1, SLC13A2, SLC15A1, SLC16A10, SLC16A12, SLC16A14, SLC16A2, SLC16A4, SLC18A2, SLC18A3, SLC19A3, SLC1A1, SLC1A7, SLC22A16, SLC22A23, SLC22A3, SLC23A1, SLC24A4, SLC25A15, SLC25A32, SLC25A4, SLC26A6, SLC26A9, SLC27A4, SLC28A2, SLC2A2, SLC2A5, SLC30A10, SLC31A1, SLC34A1, SLC34A2, SLC35F1, SLC35F2, SLC35F5, SLC35G2, SLC36A1, SLC37A1, SLC37A2, SLC38A1, SLC38A6, SLC41A2, SLC46A3, SLC4A4, SLC5A1, SLC5A11, SLC5A12, SLC5A8, SLC5A9, SLC68A1, SLC6A12, SLC6A19, SLC6A4, SLC6A9, SLC7A10, SLC7A2, SLC7A3, SLC8A1, SLC9A2, SLC9A3, SLCO3A1, SLIT3, SLITRK4, SLX4, SLX4IP, SMAD9, SMC2, SMC6, SMIM3, SMPDL3B, SMS, SNAI1, SNAI2, SNAP25, SNAP91, SNCA, SNCAIP, SND1, SNED1, SNRNP40, SNRPA1, SNRPB, SNRPD1, SNRPE, SNRPG, SNU13, SNX22, SNX25, SOAT1, SOCS1, SOCS3, SOD3, SORBS2, SORCS1, SORCS2, SORCS3, SORL1, SOS2, SOSTDC1, SOX10, SOX11, SOX5, SOX9, SP3, SPAG1, SPAG5, SPART, SPATA17, SPHKAP, SPI1, SPIDR, SPINK5, SPINT1, SPIRE2, SPNS2, SPOCK3, SPON2, SPTBN1, SPTBN5, SPTSSA, SQLE, SRA1, SRBD1, SREBF2, SRGAP1, SRGN, SRPX, SRRM3, SRSF3, SSR1, ST3GAL1, ST3GAL4, ST3GAL5, ST6GALNAC1, ST6GALNAC3, ST6GALNAC5, ST8SIA2, STAP1, STAR, STARD4, STARD8, STAT1, STAT3, STC2, STEAP4, STIL, STING1, STK17B, STK32C, STK38L, STK39, STMN1, STMN2, STMN3, STOX2, STRBP, STRIP2, STS, STX12, STYK1, SUCLG1, SUCNR1, SUGP2, SULT1C3, SV2C, SYBU, SYCN, SYK, SYN2, SYNC, SYNCRIP, SYNJ1, SYNJ2BP, SYPL1, SYT1, SYT12, SYT8, SYTL2, TAAR1, TAB3, TACR1, TACR2, TAF1B, TAFA1, TAGLN3, TAP1, TAP2, TAPBP, TARP, TBC1D19, TBC1D2, TBC1D30, TBCK, TCEA2, TCERG1L, TCF21, TCF4, TDP1, TEAD4, TEKT1, TEKT2, TENM3, TERF1, TEX10, TFAP2C, TFDP1, TFDP2, TGFA, TGFBR2, TGM2, TGM4, THBD, THBS2, THBS4, THOC3, THRAP3, THSD7A, THUMPD2, TICRR, TIMD4, TIMM10, TINAG, TLCD1, TLCD3A, TLCD4, TLE1, TLN2, TLR3, TLR4, TLR7, TLX3, TMA7, TMC5, TMC7, TMCC3, TMCO6, TMED3, TMEM100, TMEM132B, TMEM140, TMEM164, TMEM179, TMEM184A, TMEM196, TMEM200A, TMEM213, TMEM243, TMEM255B, TMEM26, TMEM278, TMEM37, TMEM41A, TMEM45B, TMEM50B, TMEM68, TMEM86A, TMOD2, TMPO, TMPRSS11F, TMPRSS6, TMPRSS7, TMTC2, TNFAIP3, TNFRSF11B, TNFRSF18, TNFRSF19, TNFRSF6B, TNFSF10, TNFSF13B, TNFSF15, TNMD, TNN, TNNC2, TNRC6A, TOM1L2, TOMM7, TOP2A, TOR1AIP2, TP53I11, TPGS2, TPM1, TPPP, TPPP3, TPX2, TRA2B, TRAF5, TRAFD1, TRAIP, TRAK2, TRAM2, TRANK1, TRAPPC10, TRIL, TRIM14, TRIM2, TRIM25, TRIM28, TRIM3, TRIM36, TRIP13, TRMT9B, TRPC4, TRPC6, TRPM2, TRPM5, TRPV6, TSGA10, TSPAN1, TSPAN7, TSSC4, TST, TTC12, TTC13, TTC28, TTC39B, TTC7A, TTC7B, TTC8, TTK, TTR, TUBA3E, TUBAL3, TUBB2A, TUBB2B, TUBB3, TUBD1, TUBGCP3, TUBGCP4, TXK, TXNRD3, U2AF1, UBE2C, UBE2E1, UBE2F, UBE2J1, UBE2T, UBR4, UBXN10, UBXN2A, UBXN2B, UBXN4, UBXN7, UCHL1, UCHL5, UGCG, UGP2, UGT2A1, UHRF1, UMPS, UNC13A, UNC5C, UNC79, UNC93A, UNG, UPP1, URB1, UROC1, USH2A, USP12, USP18, USP2, UTP15, UTP18, UTP20, UTP23, UTP25, UTP4, UTRN, UTS2B, VAC14, VCAN, VGLL2, VILL, VIM, VIPR1, VIPR2, VMP1, VPS16, VPS26B, VPS53, VRK1, VSIG10, VSIG4, VSNL1, VWA2, VWA5B2, VWC2, VWF, WDFY1, WDFY4, WDR3, WDR31, WDR35, WDR36, WDR73, WDR77, WDR86, WEE1, WFDC2, WFDC8, WIF1, WIPF3, WNK2, WNT11, WSCD2, WWC2, WWC3, WWOX, XCL1, XCR1, XDH, XIRP1, XPC, XPO5, XRN1, YBX3, YPEL2, YPEL4, ZBTB10, ZBTB16, ZBTB21, ZBTB25, ZBTB46, ZC3H12A, ZC3H12D, ZC3HAV1, ZDHHC15, ZEB2, ZFHX4, ZFYVE16, ZFYVE19, ZFYVE26, ZGRF1, ZIC2, ZMYM2, ZMYND12, ZNF318, ZNF319, ZNF423, ZNF502, ZNF503, ZNF518B, ZNF608, ZNF618, ZNF639, ZNFX1, ZNHIT3, ZPLD1, ZSWIM7, ZYG11B, ZZEF1
